Source: Rummagene, which extracts columns of genes from supplementary tables. Genes are given as human symbols even where the study used another organism, and not in the table's order.

Genes (14): S100A8, IL10, IL6, HSPA1A, IGFBP1, CRP, CCL2, IL18, MMP8, CCL5, MMP9, HMGB1, IL17A, BDNF
Column: 43032_2020_Article_229.nxml--Short_protein_name; 43032_2020_Article_229.nxml--Study_cohort; 43032_2020_Article_229.nxml--Spontaneous_preterm_delivery
Caption: proteins were not associated with spontaneous PTD in the censored Cox regression model (Table **6**)  Association between protein concentrations and spontaneous preterm deliveryShort protein nameAdiponectinBDNFCRPGM-CSFHMG-1HSP70IGFBP-1IL-1βIL-6IL-8IL-10IL-12IL-17IL-18MCP-1MIP-1αMIP-1βMMP-8MMP-9RANTESS100A8TGF-β1TNF-αTNF-βsTNF-RIThrombospondin-1

Paper: PMC7593301
